Paper: PMC9198581
Source: Rummagene, which extracts columns of genes from supplementary tables. Genes are given as human symbols even where the study used another organism, and not in the table's order.

Column: Table1.DOCX-0-Gene
Caption: Click here for additional data file
Genes (13): S100A9, UCHL1, GAPDH, PIK3R5, HMGB2, PIK3R1, ACE2, LRG1, ITGB6, ITGAM, ICAM1, CXCL1, CXCR2
